Gene lists read by software from the paper's tables and supplementary files (Rummagene). Names were converted to human gene symbols, whatever the organism studied; row order is not kept.

Genes (6): BGLAP COL1A1 GAPDH PECAM1 RUNX2 VEGFA
Column: WJD-15-769.nxml-Table_1-Gene

Paper: PMC11045423
